Paper: PMC9801655 (part 2 of 4)
Source: Rummagene, which extracts columns of genes from supplementary tables. Genes are given as human symbols even where the study used another organism, and not in the table's order.

Column: 13578_2022_948_MOESM3_ESM.xlsx-Deletion_regions_in_CPCS1-8p11_21
Genes (646): TAF2, XKR9, NCALD, ADAM2, SPAG11A, SLURP1, RPL8, SLC30A8, CPSF1, ANXA13, SFTPC, GGH, NDUFAF6, NSD3, ZC3H3, TMEM71, CRH, TCF24, PDLIM2, R3HCC1, PBK, POP1, NDRG1, ZNF705G, GATA4, LOXL2, TRIM35, ADAM32, BNIP3L, LONRF1, ADAM7, IKBKB, ESRP1, TOP1MT, CYP7B1, HGH1, GOLGA7, ABRA, NBN, TATDN1, ADRB3, MCPH1, SLC20A2, YTHDF3, ZFP41, EIF3H, DCTN6, ADCK5, PARP10, SNX31, VXN, FZD6, DKK4, ASH2L, KLHL38, NIPAL2, SCX, CA2, PPP3CC, KLF10, PKHD1L1, FSBP, MTSS1, MAFA, TNFRSF11B, WWP1, SNTB1, RUNX1T1, ZHX2, KCNS2, RALYL, CYRIB, ZNF16, SMIM19, JPH1, ZNF623, RAD21, ATP6V1H, CNGB3, PLEC, MAL2, TMEM64, UTP23, FAM167A, CHMP4C, NCOA2, ERLIN2, C8orf74, GDF6, LAPTM4B, FAM90A19, ATP6V0D2, ANKRD46, MSRA, TYW2, PI15, DECR1, UBXN2B, ZNF395, CSGALNACT1, TNFRSF10A, PDE7A, ARFGEF1, ZC2HC1A, UBE2V2, PLEKHA2, PPP1R3B, DEFB134, EPHX2, DEFB105A, PKIA, REEP4, KCNV1, SLC25A32, MSR1, CTSB, OXR1, GPIHBP1, DDHD2, EEF1D, BHLHE22, KHDRBS3, DEFB4B, SLC33A2, KBTBD11, FABP5, HGSNAT, ZMAT4, NKX6-3, DEFA6, TACC1, RB1CC1, STMN4, USP17L2, SCRT1, TCIM, YWHAZ, MTMR9, DEFB4A, DEFA4, GEM, DEFB107A, DEFB106A, ADRA1A, PNMA2, TBC1D31, SDR16C5, FGF17, POMK, ESCO2, FAM90A8, MAK16, INTS8, DPYSL2, SCARA5, PREX2, FAM135B, C8orf33, THAP1, PDGFRL, TRHR, PSKH2, ANK1, DCAF4L2, PHYHIP, DEFB106B, ELP3, GFUS, EXTL3, GRHL2, ERICH1, PEBP4, CATSPERQ, ZNF705D, CLVS1, DEFA3, TRPA1, SPAG11B, GPAT4, MRPL13, TRAM1, ZNF34, GSDMD, PHF20L1, RSPO2, SOX7, MTUS1, ADAM18, DEFA1B, RMDN1, BAALC, LRRC24, SH2D4A, C8orf48, NSMCE2, DEFB105B, PRKDC, LY6E, ZHX1, ADGRB1, INTS9, PINX1, MCMDC2, DEFB135, HTRA4, HEY1, SGK3, EMC2, MYC, TUSC3, TCEA1, PAG1, SLC52A2, GML, ZNF572, ZNF707, TONSL, ADHFE1, ZBTB10, TRIQK, RIDA, TMEM70, EBAG9, POLR2K, TRMT9B, CPNE3, MTDH, NTAQ1, NDUFB9, C8orf76, RDH10, LYN, POFUT3, RHOBTB2, PSCA, FGFR1, DENND3, SLC39A14, DUSP4, TMEM74, GTF2E2, TP53INP1, RPL7, ANGPT1, MICU3, PLEKHF2, GNRH1, VCPIP1, SCARA3, TIGD5, NUDT18, ST18, ERI1, LRRCC1, RHPN1, SCRIB, ADGRA2, TRAPPC9, WRN, RECQL4, NEFL, LYPLA1, ADAM9, ODF1, FAM86B1, CHRAC1, ASPH, ZNF696, ARC, PURG, FBXO32, MYBL1, PTDSS1, PPP2CB, SLC39A4, DLC1, SLC10A5, CCDC25, ASAP1, STK3, GRINA, CPQ, RNF170, CSPP1, ATP6V1C1, TGS1, MATN2, LY6H, LEPROTL1, CTHRC1, NPBWR1, KCNU1, PRDM14, LYPD2, ATP6V1B2, SLC7A2, LETM2, FER1L6, DCSTAMP, ENPP2, PCMTD1, KIF13B, CYP11B2, FBXL6, CHMP7, PPP1R16A, DEPTOR, INTS10, HR, CLDN23, GFRA2, MED30, TMEM67, NAT2, VPS13B, COL14A1, DEFB136, FABP12, FABP9, TRIM55, TMEM65, C8orf44-SGK3, NAT1, LRATD2, FAM90A9, EBF2, TTI2, NSMAF, NKX2-6, EPPK1, ADAMDEC1, AGO2, SNTG1, ZNF251, PNOC, BMP1, SDC2, DLGAP2, GOT1L1, SLA, LRP12, DPYS, CLU, SACK1H, MTFR1, LPL, PTK2, XKR5, SPAG1, TNFRSF10D, OPRK1, RAD54B, ARMC1, PSD3, EYA1, PTP4A3, CNBD1, GSR, XPO7, VPS37A, CSMD3, FBXO16, MAPK15, ZNF517, CRISPLD1, LY6K, MFHAS1, FAM90A7, LSM1, GPT, EFR3A, MBOAT4, ZDHHC2, DEFA1, RPS20, DUSP26, CYP7A1, MRPS28, C8orf82, TNKS, SFRP1, KCTD9, SHARPIN, STAU2, AARD, CIBAR1, OSR2, RAB2A, CCAR2, ZNF596, GPR20, DMTN, OTUD6B, SDCBP, CDH17, SULF1, RRM2B, TDRP, LRRC69, PYCR3, NEFM, POU5F1B, ZNF250, CA13, ARHGAP39, TTPA, HOOK3, CHCHD7, TSPYL5, UNC5D, XKR4, DEFB104A, DOCK5, RP1, FZD3, DNAJC5B, TERF1, RGS20, RIPK2, PEX2, TPD52, FAM90A14, MROH1, MROH6, SLC45A4, JRK, LRRC14, CLXN, SPIDR, NRG1, CHD7, SBSPON, PIP4P2, BLK, PTK2B, SNAI2, DPY19L4, CLN8, HSF1, TEX15, DGAT1, C8orf58, ZNF7, PXDNL, LYNX1, EXOSC4, PDP1, IMPA1, CYP11B1, NKX3-1, BOP1, COX6C, DEFB1, CNOT7, PRAG1, LGI3, THEM6, STAR, POLR3D, ANGPT2, ZNF703, WDR97, IL7, CDCA2, CPA6, CALB1, WASHC5, ARHGEF10, RNF139, CCN4, RNF122, UBR5, NAPRT, CFAP418, EGR3, STMN2, ERICH5, DEFB107B, KCNK9, DEFB104B, TOX, FGL1, CCDC166, VPS28, RIMS2, TNFRSF10C, XKR6, NKAIN3, ZFHX4, FAM86B2, RBM12B, FAM90A18, PENK, DERL1, STC1, SOX17, BIN3, VDAC3, ZNF704, RPL30, GINS4, LZTS1, PCM1, IDO1, ASAH1, POLB, DEFB103B, BAG4, COLEC10, CSMD1, SAMD12, FGF20, TNFRSF10B, MAF1, EIF3E, NUDCD1, SARAF, LACTB2, DEFB130A, COL22A1, UBXN8, MSC, MCM4, MRPL15, ATAD2, CEBPD, OR4F21, RBIS, PLAG1, POTEA, PMP2, TM2D2, ENTPD4, UQCRB, TSNARE1, FAM110B, OSGIN2, ADAM28, GPAA1, LY6D, ALKAL1, NECAB1, PRSS55, COMMD5, RAB11FIP1, PUF60, SYBU, FBXO25, UBE2W, AP3M2, ZFAND1, ELOC, CA3, CCNE2, SNX16, NPM2, SQLE, PLAT, RP1L1, ST3GAL1, KIFC2, AZIN1, HHLA1, ZFAT, IDO2, TRPS1, MYOM2, FABP4, SGCZ, EXT1, ENY2, OC90, PPDPFL, PABPC1, VIRMA, MMP16, OPLAH, C8orf34, NRBP2, FNTA, SLC25A37, DEFB109B, SLC35G5, GLI4, MTBP, DCAF13, FBXO43, ZFPM2, FOXH1, SLC18A1, RBPMS, PPP1R42, KCNB2, FAM91A1, HMBOX1, NUGGC, NEIL2, PPP2R2A, PLPBP, RGS22, EIF4EBP1, DSCC1, CA8, AGPAT5, SPATC1, GSDMC, CHRNA6, DNAAF11, CHRNA2, MTMR7, KAT6A, RRS1, ADCY8, FAM90A10, CYC1, TMEM68, CHRNB3, TRIB1, FDFT1, KCNQ3, SORBS3, SLCO5A1, ZFTRAF1, TG, PLPP5, FHIP2B, CA1, LY96, SLC26A7, PIWIL2, HAS2, MTERF3, DOK2, DEFB103A, MOS, SLC7A13, DEFA5, GDAP1, BPNT2, RNF19A, E2F5, BRF2, SACK1A, ZNF706, HNF4G, COPS5

Column: 13578_2022_948_MOESM3_ESM.xlsx-Amplification_regions_in_CPCS2-5q35_3
Genes (104): ZNF346, FAF2, PFN3, OR4F29, DOK3, ERGIC1, RNF130, MAML1, BOD1, DRD1, FAM193B, RUFY1, NEURL1B, NKX2-5, CREBRF, HK3, HNRNPH1, FGFR4, F12, ZFP2, CPLX2, SNCB, SCGB3A1, EIF4E1B, B4GALT7, TRIM7, MXD3, DBN1, TRIM41, SLC34A1, CBY3, RPL26L1, MSX2, ZFP62, FAM153A, GFPT2, SH3PXD2B, TBC1D9B, SQSTM1, PRR7, TRIM52, MRNIP, ZNF879, MGAT1, ZNF354B, BTNL8, DUSP1, LTC4S, THOC3, PDLIM7, COL23A1, GPRIN1, ZNF354C, SIMC1, SFXN1, CANX, NSD1, MGAT4B, OR2V2, GRK6, PRELID1, TSPAN17, CPEB4, RACK1, C5orf47, STC2, PROP1, DDX41, OR2Y1, HIGD2A, GMCL2, OR2V1, CNOT6, RNF44, RGS14, NHP2, UNC5A, UIMC1, GRM6, BNIP1, CLTB, ARL10, ADAMTS2, BTNL3, N4BP3, ZNF454, ATP6V0E1, FLT4, LMAN2, PHYKPL, BTNL9, CLK4, KIAA1191, TMED9, ZNF354A, HRH2, RAB24, RASGEF1C, CDHR2, OR4F16, NOP16, NSG2, MAPK9, RMND5B

Column: 13578_2022_948_MOESM3_ESM.xlsx-Amplification_regions_in_CPCS2-3q26_33
Genes (7): ZMAT3, ZNF639, MFN1, KCNMB2, KCNMB3, GNB4, PIK3CA

Column: 13578_2022_948_MOESM3_ESM.xlsx-Amplification_regions_in_CPCS2-8q24_22
Genes (166): ZNF707, LRRC14, TONSL, ADCK5, TRIB1, OPLAH, FER1L6, ST3GAL1, FAM135B, LRRC24, RAD21, SLC52A2, EFR3A, GML, PPP1R16A, CCN4, ENPP2, COMMD5, MTBP, ZNF34, ZNF251, ZFAT, TATDN1, C8orf82, PTP4A3, GLI4, SLC45A4, SCRT1, RPL8, PLEC, LRATD2, JRK, IQANK1, ARHGAP39, GSDMC, UTP23, ZNF517, CSMD3, WASHC5, TNFRSF11B, CYP11B2, MTSS1, GPT, ATAD2, SCX, PARP10, PYCR3, SLC30A8, NSMCE2, KCNQ3, MAFA, TRAPPC9, EEF1D, TMEM71, EXT1, SLA, KHDRBS3, COL14A1, POU5F1B, COL22A1, NDRG1, COLEC10, DNAAF11, VPS28, LY6K, ZNF572, FBXL6, DEPTOR, OC90, ZNF16, EXOSC4, C8orf33, EIF3H, CCDC166, TYW2, MAF1, RHPN1, NTAQ1, SCRIB, PHF20L1, CPSF1, ZNF623, GFUS, CYC1, DENND3, RNF139, ZC3H3, C8orf76, NDUFB9, ZNF696, SLC33A2, MAL2, THEM6, ADCY8, SLURP1, TSNARE1, TMEM65, WDR97, NRBP2, HSF1, FBXO32, GPAA1, SAMD12, DSCC1, CATSPERQ, ZFP41, KLHL38, SLC39A4, FAM91A1, LY6E, PSCA, ANXA13, MROH1, LY6D, CHRAC1, PUF60, CYRIB, DGAT1, KIFC2, ZNF250, GRINA, TIGD5, HGH1, RECQL4, HAS2, SACK1A, LYPD2, ZFTRAF1, KCNK9, NAPRT, EPPK1, ZHX1-C8orf76, MRPL13, GPIHBP1, MROH6, SACK1H, ZHX2, PTK2, ARC, SPATC1, SQLE, ZHX1, ASAP1, LYNX1, LY6H, TOP1MT, GSDMD, AGO2, HHLA1, FOXH1, ADGRB1, MROH5, DERL1, TAF2, TG, SNTB1, MYC, ZNF7, GPR20, AARD, SHARPIN, MAPK15, TBC1D31, MED30, TRPS1, BOP1

Column: 13578_2022_948_MOESM3_ESM.xlsx-Amplification_regions_in_CPCS2-4q32_1
Genes (5): ETFDH, RAPGEF2, PPID, FNIP2, SPMIP2

Column: 13578_2022_948_MOESM3_ESM.xlsx-Amplification_regions_in_CPCS2-3q26_2
Genes (138): SEC62, POLR2H, WDR49, OSTN, OPA1, MECOM, ABCC5, ZMAT3, KLHL24, HRG, SPATA16, EIF5A2, HES1, SLC7A14, ZBBX, GMNC, EIF4A2, DNAJB11, KCNMB2, PSMD2, FGF12, ETV5, GPR160, TNIK, RFC4, AP2M1, MYNN, SERPINI1, AHSG, HTR3E, SLC2A2, EIF2B5, PEX5L, NLGN1, SLITRK3, CLCN2, CLDN1, EHHADH, CLDN16, CCDC50, PYDC2, LRRIQ4, SOX2, TMEM207, LIPH, MASP1, ECE2, DGKG, C3orf70, ALG3, MCCC1, LPP, ATP13A4, GOLIM4, IGF2BP2, GHSR, DVL3, RPL39L, TTC14, PDCD10, CHRD, DCUN1D1, LRRC31, CPN2, TPRG1, ADIPOQ, IL1RAP, SENP2, ACTRT3, TP63, PLD1, UTS2B, ABCF3, FNDC3B, FETUB, FAM131A, B3GNT5, PIK3CA, BCHE, MAGEF1, KNG1, RPL22L1, EPHB3, LRRC34, ZNF639, PRKCI, P3H2, MB21D2, MAP3K13, FXR1, RTP1, TMEM212, CLDN11, CRYGS, CAMK2N2, MCF2L2, LRRC15, SAMD7, NAALADL2, SERPINI2, SI, TNFSF10, HTR3D, ACTL6A, VPS8, EIF4G1, ECT2, HTR3C, USP13, NCEH1, BCL6, MAP6D1, TRA2B, LAMP3, RTP4, ATP13A5, CCDC39, SKIL, GNB4, DNAJC19, PHC3, PLAAT1, VWA5B2, TMEM41A, MRPL47, MFN1, NDUFB5, ATP11B, TBCCD1, THPO, RTP2, YEATS2, TBL1XR1, ST6GAL1, SST, PARL, KLHL6, KCNMB3

Column: 13578_2022_948_MOESM3_ESM.xlsx-Amplification_regions_in_CPCS2-8q21_13
Genes (113): STK3, STMN2, PIP4P2, PSKH2, FABP12, DPY19L4, GDF6, ERICH5, VIRMA, ATP6V0D2, CNGB3, TERF1, CDH17, RBIS, PMP2, CPQ, GDAP1, VPS13B, TRPA1, EYA1, PAG1, TSPYL5, SNX16, MRPS28, LRRCC1, SLC7A13, UBE2W, POP1, ELOC, DECR1, ZC2HC1A, INTS8, CA13, TRIQK, RUNX1T1, CALB1, RIPK2, CHMP4C, RPL7, ZNF704, TMEM67, ESRP1, TMEM64, NBN, SLC10A5, TMEM70, E2F5, RGS22, WWP1, CRISPLD1, OSR2, ZFHX4, OTUD6B, FBXO43, LAPTM4B, RMDN1, FABP9, JPH1, ZFAND1, GEM, ZBTB10, MTERF3, MATN2, PLEKHF2, RALYL, MTDH, STAU2, LRRC69, KCNS2, RPL30, LY96, RIDA, SDC2, PKIA, HNF4G, NIPAL2, NDUFAF6, RAD54B, CPNE3, CA1, CA3, SBSPON, MSC, COX6C, IMPA1, C8orf89, CFAP418, TPD52, PTDSS1, SLC26A7, C8orf88, DCAF4L2, POLR2K, HEY1, CIBAR1, NECAB1, OSGIN2, CNBD1, FABP5, IL7, CCNE2, CA2, TP53INP1, FSBP, RBM12B, PDP1, UQCRB, RDH10, KCNB2, PI15, MMP16, PEX2, FABP4

Column: 13578_2022_948_MOESM3_ESM.xlsx-Amplification_regions_in_CPCS2-5q15
Genes (467): CTNNA1, PCDHB2, FAM114A2, CAMK2A, SH3RF2, CYSTM1, GDF9, LSM11, FER, CHSY3, IL4, JADE2, FBXL17, KLHL3, GALNT10, C5orf47, MEGF10, EBF1, TCERG1, G3BP1, GEMIN5, PCDHB9, PCDHA6, PCDHA3, CXCL14, GPR151, ADAMTS19, SOWAHA, NUDT12, CCNH, LYRM7, DIAPH1, FBXO38, SLC12A2, EFNA5, TCOF1, MINAR2, SPINK7, KCNMB1, REEP5, PCDHA1, SMIM23, DCANP1, KIF4B, LARS1, SCGB3A2, ACSL6, ZNF300, FBLL1, SYNPO, PFDN1, TMED7-TICAM2, PCDHGA11, SPINK1, MEIKIN, IRF1, CAMK4, PCDHB6, RFESD, PCDHAC2, PCDHGA5, DELE1, SLC25A2, PPP1R2B, MAT2B, SPATA9, NME5, SMIM3, PAIP2, PCDHB7, SLC36A2, SNX24, SLCO6A1, STING1, SLC23A1, GLRA1, EGR1, P4HA2, HINT1, GM2A, FAT2, EIF4EBP3, SIMC1, HBEGF, NIPAL4, SPINK13, DTWD2, ADRA1B, TMEM161B, PCDHA12, PGGT1B, PCDHA2, DPYSL3, CCNJL, PANK3, GABRA6, POU4F3, ERGIC1, PCDHGA9, GABRP, GPR150, ARRDC3, HARS1, ARHGEF37, ABLIM3, SLC4A9, NPM1, APBB3, BRD8, GNPDA1, MYOZ3, ATP6V0E1, SIL1, DMXL1, UBLCP1, EFCAB9, RASA1, PPARGC1B, IL3, SH3TC2, SLC27A6, SLC6A7, PRR16, ST8SIA4, SEMA6A, MFAP3, ANXA6, MSX2, CREBRF, SFXN1, PCDHA10, TNFAIP8, PWWP2A, TXNDC15, TRIM36, PCDHGA7, PCDHB10, UQCRQ, GLRX, C5orf46, REEP2, SKP1, HMGXB3, SAP30L, FAM170A, LYSMD3, SLU7, LECT2, PROB1, ZBED8, SLC25A46, FTMT, GRXCR2, PCDHGA12, NEUROG1, TSSK1B, NDFIP1, NEURL1B, LRRTM2, HAVCR2, GPX3, FBN2, INSYN2B, HSPA9, PCDHA13, MED7, ANKHD1-EIF4EBP3, PHAX, PCDHB3, CCDC112, SPRY4, ZCCHC10, MRPL22, SPINK9, MYOT, ITK, SLCO4C1, CD14, SLC22A5, NRG2, PSD2, TIFAB, NKX2-5, MACROH2A1, YIPF5, LCP2, PPIP5K2, PCDHGB6, SPINK14, HTR4, RAD50, ELL2, PCDHA8, ISOC1, GFRA3, SLC25A48, CPLX2, PTTG1, FNDC9, PCDHGC5, SH3PXD2B, NR3C1, C5orf15, HMHB1, THG1L, FAM53C, CLINT1, PCDHA9, WWC1, C5orf58, GRPEL2, HDAC3, PCDHA7, SRP19, COMMD10, PCDH1, NR2F1, PCDHB13, PCDH12, TIMD4, UBTD2, PJA2, IL13, CDC23, LIX1, PCDHGA10, ARHGAP26, TTC1, CSNK1G3, CDKL3, STARD4, CPEB4, ZNF608, TMED7, RPS14, CSF1R, FOXI1, SLC35A4, DCTN4, CNOT8, SRA1, IL9, FAM13B, KDM3B, IK, SNCAIP, TMEM232, TICAM2, IL17B, SLC36A3, PCDHGB1, PDE6A, PDLIM4, STK10, PPP2R2B, PCDHB16, RIOK2, ARL14EPL, THOC3, CHD1, FABP6, DND1, BOD1, SLC36A1, NSG2, FGF1, MACIR, LEAP2, MCTP1, PCDHA5, SEC24A, C5orf52, ADGRV1, TAF7, ATG12, ERAP1, SLC26A2, FAM81B, MATR3, ALDH7A1, MEF2C, SPATA24, ETF1, CCDC69, NUDCD2, ADRB2, RNF145, LARP1, TSLP, PCDHB8, COX7C, PCDHB12, HMMR, FAXDC2, SPINK5, C5orf24, LVRN, IL12B, PCDHB5, RELL2, PCDHA11, JAKMIP2, XTBD1, RAPGEF6, FCHSD1, CDC42SE2, KIF3A, PRDM6, PCDHB11, PCDHGC3, TENM2, CDO1, MBLAC2, RPL26L1, MCC, TCF7, WNT8A, HNRNPA0, ERAP2, PAM, PCDHGB2, PCDHGA1, GABRA1, SGCD, SNX2, ZNF474, PCDHB1, CETN3, PITX1, DNAJC18, PCSK1, PPP2CA, RARS1, PCDHGC4, SKIC3, DDX46, ARSK, RGMB, WDR55, ATOX1, RNF14, SPOCK1, CXXC5, SMAD5, TMCO6, LNPEP, POU5F2, SLF1, SAR1B, FAM174A, TRPC7, PURA, VDAC1, CTXN3, IGIP, GRIA1, HAND1, DOCK2, PCDHGA3, ZMAT2, FEM1C, KCTD16, ARAP3, PCDHGB3, CAMLG, CCDC192, PCDHB14, NREP, SRFBP1, HSD17B4, FNIP1, CDC25C, GABRB2, PCDHGB5, SOX30, EDIL3, ANKHD1, RHOBTB3, IL5, DRD1, PCBD2, AFF4, HARS2, STK32A, PCDHB15, AP3S1, TGFBI, C5orf63, NDUFA2, DCP2, GIN1, AFAP1L1, PPIC, ARB2A, UBE2D2, MZB1, PCDHGA2, DUSP1, KIF20A, PCDHAC1, ADAM19, LOX, CEP120, WDR36, PCYOX1L, TLX3, GRAMD2B, SHROOM1, SLIT3, IRGM, SPMIP10, GABRG2, HRH2, KCNIP1, C1QTNF2, RBM22, HAVCR1, EPB41L4A, SPDL1, CD74, MAN2A1, TIGD6, FGF18, PCDHB4, PCDHA4, PDGFRB, NMUR2, RBM27, ARSI, FSTL4, STC2, CSNK1A1, CCNG1, SLC22A4, POLR3G, SPINK6, PCDHGA6, CDX1, PLAC8L1, BNIP1, CSF2, YTHDC2, CCNI2, KCNN2, PCDHGA4, ECSCR, PCDHGB4, APC, CATSPER3, KIAA0825, PKD2L2, ATP10B, GARIN3, CAST, RANBP17, NDST1, TNIP1, UBE2B, LMNB1, FBXW11, PCDHGA8, PRELID2, SPARC, HSPA4, PCDHGB7, CYFIP2, PRRC1

Column: 13578_2022_948_MOESM3_ESM.xlsx-Deletion_regions_in_CPCS2-2q37_3
Genes (54): PDCD1, ERFE, AQP12B, OR6B3, COPS8, RAMP1, GPC1, ESPNL, KLHL30, ING5, UBE2F, MAB21L4, ANKMY1, DTYMK, NEU4, BOK, RTP5, COPS9, AQP12A, MLPH, D2HGDH, NDUFA10, DUSP28, OR6B2, GAL3ST2, OTOS, ATG4B, ILKAP, HDAC4, GPR35, FARP2, CAPN10, LRRFIP1, STK25, RNPEPL1, KIF1A, HDLBP, HES6, MTERF4, THAP4, RAB17, ANO7, PER2, IFT54, PASK, AGXT, COL6A3, SNED1, PPP1R7, RBM44, TWIST2, SCLY, ASB1, PRLH

Column: 13578_2022_948_MOESM3_ESM.xlsx-Deletion_regions_in_CPCS2-1p36_11
Genes (117): ZBTB40, LDLRAP1, UBXN11, GPATCH3, LYPLA2, WNT4, STMN1, IFI6, GALE, RPS6KA1, RAB42, FAM110D, PDIK1L, EPHA8, TEX46, IFNLR1, C1QC, SELENON, CNKSR1, CNR2, FAM76A, NUDC, RPL11, RCAN3, MED18, MAN1C1, TRIM63, SFN, KDM1A, NR0B2, FCN3, TAF12, YTHDF2, WDTC1, CDC42, CD52, MACO1, GMEB1, HNRNPR, ZNF436, RHD, CELA3B, TRNP1, EPHB2, LACTBL1, CRYBG2, E2F2, SESN2, HMGCL, NIPAL3, PITHD1, MYOM3, SYTL1, FUCA1, THEMIS2, RHCE, CATSPER4, XKR8, SLC9A1, GPN2, CD164L2, RSRP1, SLC30A2, RPA2, RCC1, ELOA, NCMAP, HMGN2, LUZP1, TRNAU1AP, ARID1A, SMPDL3B, ZNF593, C1QA, KDF1, PNRC2, SH3BGRL3, AHDC1, SRSF10, DNAJC8, FGR, PIGV, TMEM222, ZNF683, MTFR1L, TENT5B, SYF2, STX12, CELA3A, GPR3, ATP5IF1, WASF2, CLIC4, EXTL1, STPG1, PHACTR4, ID3, EYA3, PAQR7, PPP1R8, HTR1D, DHDDS, GRHL3, RUNX3, TMEM50A, TCEA3, CEP85, C1QB, SRRM1, PTAFR, LIN28A, MAP3K6, AUNIP, ZDHHC18, IL22RA1, PAFAH2, ASAP3

Column: 13578_2022_948_MOESM3_ESM.xlsx-Deletion_regions_in_CPCS2-2q35
Genes (86): SERPINE2, CATIP, DNAJB2, IGFBP2, PECR, SPAG16, GPBAR1, CHPF, TMEM198, PLCD4, IGFBP5, GLB1L, ANKZF1, ATIC, MREG, VIL1, TUBA4A, CNOT9, STK36, PRKAG3, STK16, ABCA12, TNS1, AP1S3, ARPC2, PTPRN, INHA, TMEM169, SLC4A3, DNPEP, WNT10A, SMARCAL1, NHEJ1, ZFAND2B, IHH, VWC2L, WDFY1, CTDSP1, DES, SGPP2, CYP27A1, MRPL44, SLC23A3, STK11IP, MOGAT1, RUFY4, CXCR1, CFAP65, BCS1L, XRCC5, AAMP, RESP18, FAM124B, PNKD, RETREG2, EPHA4, ATG9A, CRYBA2, TUBA4B, SPEG, RNF25, BARD1, PAX3, FN1, SCG2, ZNF142, TNP1, CXCR2, CNPPD1, FARSB, RPL37A, ACSL3, OBSL1, FEV, TTLL4, TMBIM1, WNT6, ABCB6, GMPPA, USP37, CDK5R2, CUL3, ASIC4, SLC11A1, DOCK10, KCNE4

Column: 13578_2022_948_MOESM3_ESM.xlsx-Deletion_regions_in_CPCS2-3p14_1_1
Genes (50): FEZF2, MITF, PDHB, DNAH12, ARF4, ASB14, RPP14, SNTN, TAFA4, ACOX2, LRIG1, PSMD6, PRICKLE2, TMF1, DNASE1L3, SYNPR, UBA3, APPL1, THOC7, FRMD4B, PXK, KBTBD8, FOXP1, ADAMTS9, ARL6IP5, PDE12, CEP15, DENND6A, IL17RD, SLC25A26, SLMAP, MAGI1, C3orf49, FLNB, FAM3D, PTPRG, SPATA12, TAFA1, ABHD6, CFAP20DC, ARHGEF3, HESX1, SUCLG2, CADPS, KCTD6, FAM107A, FHIT, ATXN7, LMOD3, EOGT

Column: 13578_2022_948_MOESM3_ESM.xlsx-Deletion_regions_in_CPCS2-1q44
Genes (212): TGFB2, GNPAT, SLC30A10, EXO1, PARP1, RNF187, FMN2, COX20, AKT3, LBR, AGT, LGALS8, AIDA, GREM2, C1orf35, WDR26, GUK1, B3GALNT2, GNG4, NLRP3, RRP15, COA6, SPATA17, OR2T34, PRSS38, OR2T12, FAM89A, ACTN2, MAP1LC3C, OR2M3, HNRNPU, PGBD2, OR2L5, ZNF670, TBCE, RHOU, TAF1A, TRIM17, OR2T3, OR14A16, ZNF678, SCCPDH, OR2T1, SDE2, ACTA1, ARID4B, SH3BP5L, OR2M5, GPR137B, AHCTF1, ERO1B, OR1C1, DNAH14, OR2AK2, BECN2, OR14I1, DISC1, TMEM63A, HLX, MTR, CAPN2, TARBP1, FSAF1, PGBD5, FH, PCNX2, NVL, OR2T2, WDR64, SRP9, OR2T27, CAPN9, OR2T33, GALNT2, NID1, SLC35F3, OR2T8, TP53BP2, RAB4A, GJC2, CATSPERE, OR2L2, SPRTN, MIXL1, OR2T29, LIN9, OR2G2, ZNF669, STUM, PLD5, RAB3GAP2, C1orf115, DUSP10, MARK1, DISP1, H2AC25, ADSS2, CHML, EDARADD, TRIM58, EPRS1, IRF2BP2, TFB2M, HHIPL2, LEFTY1, LYPD8, ITPKB, ENAH, KMO, ZNF672, TLR5, USH2A, CDC42BPA, OR2G3, OBSCN, CEP170, CNIH3, OR14C36, LYPLAL1, FAM177B, NUP133, KIF26B, KCTD3, OR2M7, ZNF496, GCSAML, DRC8, DESI2, SPMIP3, DEGS1, TAF5L, FBXO28, ZNF124, ZP4, H3-3A, EXOC8, SDCCAG8, OR2B11, TOMM20, OR2L8, ESRRG, OR11L1, C1orf198, COG2, OR2T4, CCSAP, OR2T5, CCDC185, VN1R5, MAP3K21, GGPS1, RYR2, OR6F1, OR2M4, KCNK1, PSEN2, OR2T11, LEFTY2, OR2G6, ARF1, JMJD4, TTC13, RBM34, WNT3A, IARS2, MAP10, OR2W3, OR2T6, OR2L13, OR2T35, ABCB10, GPATCH2, EPHX1, OR2T10, CAPN8, ACBD3, OR13G1, TRIM11, CHRM3, ARV1, HEATR1, H3-4, EGLN1, MT1HL1, OPN3, NTPCR, SMYD3, TSNAX, BPNT1, SNAP47, COQ8A, MRPL55, IBA57, PYCR2, ZBTB18, SIPA1L2, ZNF695, SUSD4, CNST, ZNF692, URB2, OR2C3, RGS7, BROX, MIA3, CNIH4, OR2L3, OR2M2, TRIM67, H2BC26, LYST, WNT9A

Column: 13578_2022_948_MOESM3_ESM.xlsx-Deletion_regions_in_CPCS2-15q15_3
Genes (206): ANKRD63, SHC4, MKRN3, CHRM5, TTBK2, CTXN2, SNAP23, GANC, NSMCE3, EIF3J, GALK2, COPS2, EPB42, OTUD7A, BUB1B-PAK6, DISP2, TP53BP1, OIP5, GATM, WDR76, UBE3A, SORD, SERF2, GREM1, RHOV, PPP1R14D, NDUFAF1, HERC2, FAM227B, TMEM62, RTF1, EMC7, KLF13, VPS39, POTEB2, GOLGA6L2, JMJD7, RMDN3, INO80, NUTM1, MFAP1, TRPM1, INAFM2, DTWD1, SLC28A2, BUB1B, GOLGA8N, GOLGA8S, RPUSD2, ZFYVE19, SQOR, CDAN1, ACTC1, TERB2, PDIA3, ENTREP2, BMF, HAUS2, GOLGA8B, EMC4, NUSAP1, MYEF2, MAPDA, SLC24A5, CKMT1B, GCHFR, GOLGA8K, CCDC32, CDIN1, PHGR1, TGM5, MTMR10, NPAP1, AQR, SEMA6D, GOLGA6L6, PLA2G4D, GOLGA8H, ZNF106, FGF7, C15orf62, CHP1, DPH6, EID1, CHRNA7, AVEN, CCDC9B, POTEB3, TGM7, TUBGCP4, DUOX2, ARHGAP11B, SNRPN, UBR1, CAPN3, PAK6, GOLGA8G, MGA, DUT, TSLIG3B, SECISBP2L, SPG11, JMJD7-PLA2G4B, PLA2G4F, DNAJC17, SLC12A6, OR4N4, CYFIP1, SLC30A4, RYR3, LTK, THBS1, PPIP5K1, ATP10A, ITPKA, NOP10, CKMT1A, BLOC1S6, GOLGA6L1, FRMD5, EXD1, TJP1, NDN, KATNBL1, NIPA1, RPAP1, PLA2G4B, VPS18, RAD51, SERINC4, TMEM87A, NIPA2, MAGEL2, FAN1, MAPKBP1, FMN1, GABRB3, TYRO3, CCNDBP1, HYPK, TRIM69, SRP14, POTEB, MAP1A, PLA2G4E, STARD9, KNSTRN, ELL3, LRRC57, FBN1, GOLGA8T, GOLGA6L7, ARHGAP11A, LCMT2, DLL4, LPCAT4, CTDSPL2, CEP152, PATL2, GOLGA8A, STRC, DUOX1, OCA2, B2M, COXFA4L3, ZSCAN29, APBA2, PGBD4, GOLGA8R, SLC12A1, GPR176, GOLGA8M, KNL1, DUOXA2, PLCB2, AFG2B, GOLGA6L22, CATSPER2, SCG5, TUBGCP5, FSIP1, EHD4, GOLGA8O, GOLGA8J, DUOXA1, GOLM2, OR4M2, BAHD1, IVD, SNURF, SHF, ZNF770, RASGRP1, CHST14, GOLGA8F, SPINT1, CHAC1, SPRED1, CHRFAM7A, MEIS2, EIF2AK4, TMCO5A, GJD2, SPTBN5, GABRA5, GABRG3

Column: 13578_2022_948_MOESM3_ESM.xlsx-Deletion_regions_in_CPCS2-6q16_1
Genes (105): AFG1L, LIN28B, FAM162B, FHL5, CALHM6, GRIK2, QRSL1, SMPD2, MARCKS, GPRC6A, FBXL4, PLN, ATG5, SIM1, DCBLD1, GOPC, OSTM1, GPR6, AMD1, HACE1, PNISR, CD24, RPF2, NUS1, FRK, FUT9, MAN1A1, ZBTB24, ASF1A, FAXC, NR2E1, KPNA5, RSPH4A, DSE, MTRES1, ROS1, UFL1, COL10A1, CALHM5, RFPL4B, HDAC2, LAMA4, TSPYL1, SCML4, TRAF3IP2, NT5DC1, MMS22L, NDUFAF4, SLC22A16, ARMC2, POPDC1, POPDC3, PREP, DDO, RFX6, FOXO3, CEP85L, AK9, WASF1, CALHM4, CDC40, CD164, GPR63, PDSS2, HS3ST5, PRDM13, POU3F2, SNX3, METTL24, TUBE1, MCM9, KLHL32, COQ3, SLC60A2, PPIL6, SEC63, CDK19, SLC16A10, FIG4, CEP57L1, MICAL1, FAM184A, SOBP, RWDD1, SESN1, TSTD3P, RTN4IP1, FAM229B, BEND3, SLC35F1, ZUP1, TBC1D32, MCHR2, REV3L, CCN6, CCNC, GTF3C6, ASCC3, VGLL2, TRAPPC3L, USP45, TSPYL4, MANEA, PRDM1, FYN
